Source: Rummagene, which extracts columns of genes from supplementary tables. Genes are given as human symbols even where the study used another organism, and not in the table's order.

Genes (33): SLC23A2, ASPH, IMMP2L, RBM39, LARP1B, KTN1, ERBB2, TASP1, PPP6R1, TMTC2, CWC27, BCAR3, NIPSNAP3A, TRIM24, TNK2, NACC1, KMT2C, CPT1A, PALS1, ECPAS, ZBTB35, UBQLN1, RAB6A, SBNO2, SNTG1, BRIX1, SCLT1, SEMA5A, ASTN2, SLC25A26, TM9SF2, RAD18, OGDH
Column: ijmm-44-05-1719.nxml--Gene_symbol
Caption: 135 downregu-lated. Further analysis indicated that 42 dysregulated circRNAs overlapped between the two groups (**Table I**)  Overlapped differential circRNAs in two groupsH vs. LTCONS_l2_00004347TCONS_00023304TCONS_l2_00007568SEMA5AASPHSNTG1TMTC2IMMP2LSBNO2TASP1RBM39ASTN2SLC23A2GYG2P1CPT1ATNK2ZNF131TRIM24BCAR3BRIX1RAD18ERBB2CWC27NACC1SLC25A26KTN1UBQLN1SCLT1TM9SF2RAB6AOGDHPPP6R1LARP1BMPP5MLL3KIAA0368NIPSNAP3A

Paper: PMC6777690
